Paper: PMC13753216
Gene lists read by software from the paper's tables and supplementary files (Rummagene). Names were converted to human gene symbols, whatever the organism studied; row order is not kept.

Column: 13073_2026_1746_MOESM2_ESM.xlsx-S3-Unnamed_1; 13073_2026_1746_MOESM2_ESM.xlsx-S4-Unnamed_1; 13073_2026_1746_MOESM2_ESM.xlsx-S7-Unnamed_1; 13073_2026_1746_MOESM2_ESM.xlsx-S11-Supplementary_Table_S11_Comparison_of_traditional_minigene_and_patient_RNA_splicing_assay_results
Genes (7): ATM, BRCA2, CHEK2, PALB2, RAD51C, RAD51D, TP53

Column: 13073_2026_1746_MOESM2_ESM.xlsx-S5-Unnamed_1
Genes (6): ATM, BRCA2, CHEK2, PALB2, RAD51C, TP53
